Paper: PMC6472389
Gene lists read by software from the paper's tables and supplementary files (Rummagene). Names were converted to human gene symbols, whatever the organism studied; row order is not kept.

Column: 41419_2019_Article_1526.nxml--Gene_symbol
Caption: 48 h. Figure 6a shows the heatmaps of the microarray data (GeneChip® Rat Genome **2**)  Differential gene expression in MMQ cells treated with CAB compared to untreated cellsCCL2RSAD2PCSK9GPNMBACSS2AP1S2DDIT3LGALS3MVDCCL7SQSTM1SHCBP1ATP6V1G3CDCA3TTKASPM
Genes (16): ASPM AP1S2 RSAD2 PCSK9 ACSS2 SQSTM1 TTK CDCA3 ATP6V1G3 CCL7 MVD DDIT3 CCL2 LGALS3 SHCBP1 GPNMB
